Paper: PMC7425018
Source: Rummagene, which extracts columns of genes from supplementary tables. Genes are given as human symbols even where the study used another organism, and not in the table's order.

Column: 12711_2020_Article_563.nxml--Nearest_gene
Caption: that had at least five significant SNP associations for a given trait (see Table **2**)  Boundaries of the identified QTL for bull fertility phenotypesDIAPH2GPRASP1ATP1B4SLC4A3TOR2ANFKBCUL4BMSRB3
Genes (7): ATP1B4, CUL4B, DIAPH2, GPRASP1, MSRB3, SLC4A3, TOR2A
